Gene lists read by software from the paper's tables and supplementary files (Rummagene). Names were converted to human gene symbols, whatever the organism studied; row order is not kept.

Genes (1671): PHF14 MTSS1 SP9 SYNGR2 ADM SLC38A4 RHNO1 GNPNAT1 METTL1 SRSF1 RPL34 RPS19 ADORA2B INCENP GCHFR CNN3 NKX6-2 SMN1 TLE5 SIRT2 BEX3 CBLB PIK3CA ZC3H6 ABLIM1 CST3 EIF2S1 DTX4 IER5 RARB TRAIP YLPM1 ADAMTS3 PDE7A FPGS FOLR1 CDC14B FBXL17 WNT9A DLEU7 TRIP13 CCDC18 POLR1D LRRTM3 RPS20 CGREF1 GALNT7 COX5A IRF2BPL MYEF2 ITCH CBR4 MAF1 DDC BAHCC1 APOD SLC39A13 ZFAND1 PSMA4 TNFRSF11A MTAP DUSP9 SMC1B DNPEP RBM22 MSX1 MKRN1 FTL PMF1 CLPP TAL2 XPOT RPL35A RPL7A CRABP2 PSAT1 LRRC8B RASGRP2 EIF3C TPT1 ASTN1 RND3 TPX2 NES ATP1A1 STOX2 PRTG BLM TMEM256 IL17RD MARK3 EXOSC7 PIM3 PIP5KL1 PURA TBCC RGS2 HSD17B8 EMP1 ADSS2 BANF1 TIMM17B TMEM132C TENM4 ARHGDIG LOXL1 SSBP3 TMEM168 LIX1 NET1 DIDO1 HDLBP CDK5RAP2 DNMT3B EIF3H RPF2 MARCKS WASF2 PAPPA DHCR24 GSK3B KDM2B MMAB LRBA ABCE1 HNRNPA3 RPS5 NME2 TLK1 MARK4 CTHRC1 NPRL3 RMND5B KNOP1 POLE4 TPBG WDR18 DEK CFAP20 RRS1 PRDX4 CPM STOML1 WNT7B ATF3 NEK1 USP19 PRMT5 SUGT1 PPP2R1B ARID5B SLC4A7 DYRK1B PHF5A COMMD3 TCEAL1 GAL DBT MKNK2 MRPL51 DDIT3 GATD1 THOP1 ABCF1 FBXW5 BOK MED6 FARP1 MCL1 MCF2L TLCD3B TCF4 GOT1 BAIAP2 PNO1 OTX1 UVSSA GRB2 XPO4 STX2 GLRX5 PCM1 RPL13 NECAP1 DDIT4 RICTOR USP8 PSKH1 UTP4 MMD ACO1 TMEM132E SMARCE1 CLNS1A ALDH18A1 RPS7 HDAC4 KIF4A DMBX1 TANC2 COL4A5 CARS1 SEPTIN7 SLC27A2 SWI5 ROMO1 TSPAN18 GTPBP4 TARS1 RPL10A MAOB ALDH7A1 PAX8 SKAP1 TAX1BP1 FKBP1A UBE2F ANAPC2 NTNG1 ZRANB2 TFDP1 ERC1 PFDN1 ADAMTS6 PAPSS1 TFAP2A TRIL GSDME RPL5 ITSN1 MED13L LRRC8C RAD21 PYGL TIA1 SNU13 FRS2 METTL27 PCDH8 POU3F2 ACBD5 GAS1 ZFHX4 PIGP AKIRIN1 KCNE1 MIA2 SEPTIN11 TOMM7 MFAP2 WDR46 DTNA LRRC23 FOXN3 GRINA SESN3 ZCCHC10 RAI2 SLC1A4 PRMT7 SLC19A1 NDNF COBL MAP1B ESF1 GLUL RNF19B FBF1 BLOC1S2 FKBP3 NEXN DPYSL2 PPP1R14B RRP8 MYCL CAMK2D HOMEZ RPL21 TOMM22 PPAT PTPN13 RABEP1 FEN1 MOB1A MAT2B RPSA RAPH1 ATP5MK IFT46 SPATA13 SLF1 OTULIN ENO2 ADAMTS1 BNIP3L RPLP0 ARL4C NUTF2 SMAP2 KIRREL1 CNPY2 PHLDA2 ATXN7L3B HYCC1 HELB EXOC6 DLC1 NADK2 WDR77 MORF4L2 RPL32 TMEM203 MDK SNRPC EPHB1 POMP WNK1 ATF4 RBM28 EXOSC5 DDX21 ELP5 PDSS2 SNX17 PPARGC1B PPM1G TIAM1 TRIB3 KLHL14 ZNF318 ADGRV1 MYDGF SKIDA1 MAP1LC3A HCK ABI1 CALCOCO1 IGDCC3 EPHA7 RPL38 TEN1 PLD5 EMC7 POLR2F DDX50 SLC16A1 CAD MCAT IGFBP2 ROBO2 MED25 NMT2 FGL2 ERH PCBP3 RNMT SOX6 ANKRD49 GALNT11 SOX18 NCAPH2 SPG21 RELL1 PPA1 GNAS ADNP2 TXN2 NPNT RPS4X RAI14 PRDX6 VANGL1 ECSIT TRIM32 MLF2 SLC3A2 MAGED1 AFF4 SP8 KATNBL1 UBE2H KCNH8 SMC4 PMVK ZNF106 PLAG1 COMTD1 MTFR1 MAEA LMX1A PKDCC HNRNPF CYBA PDLIM4 AK2 YAE1 CETN2 CENATAC RIPK2 ACTR3B PKP4 LRRK2 PDLIM5 USP34 B3GALT6 USP15 NOS1AP RPL8 RNF167 DKC1 PCSK1N EIF2S2 SOS1 ERO1A FAIM SDK2 MAP2K6 HAS2 ACTB MRPL57 UNC5C GLI1 SDHAF4 AP2A2 NPTX2 KCTD15 CYP20A1 PTRH2 MSI1 KCNE3 HERC1 TRIM9 ISOC1 BMS1 MTDH ELOF1 AGPAT1 TCERG1 SERBP1 CEP170B PRP4K GPT2 SLC35C1 NTRK3 MMP17 USP29 POLR1B IRX5 ORC6 ZIC5 MRPL12 SURF6 PRKCH BCAT1 RPL4 ZIC4 GPC3 IK JDP2 SHMT2 HACD1 ARHGEF10 VMA22 UBE2E3 SLC20A2 RPL18 ADH5 DDX3Y NR2F1 ACP3 PTMA PWWP3B IMPA1 PAN3 CPNE5 TFRC TMCO1 OSTC ATRAID ODF2L SPSB4 COX18 H3-3A BAG2 SMARCA1 TAGLN CUL7 CIAPIN1 THYN1 PPP1CC H1-4 ATXN10 IQGAP2 HESX1 PSMC5 OGT SIPA1L1 HSPD1 OTUD6B ARHGAP21 PTCH2 ATP9B SECISBP2 VAPA SINHCAF TRIO PIN1 HNRNPAB CSE1L COX8A PABPC1 ASPM PIGQ ABCF2 MIDN BMF PAFAH1B2 SPRY1 SRCIN1 RPL36A FAM114A2 RB1CC1 PCNA CASZ1 NOP56 MFSD6 GDAP2 SCLT1 SRP14 HMGN1 FOXA2 EEF1E1 KPNA1 LGI1 INTS3 DPH3 NTF3 RFX4 GBX2 SREK1 SMIM19 ILF3 PA2G4 DCTN2 MLLT3 SRSF2 SEC61G NKX2-3 TCAF1 ANKRD11 RACK1 RCAN2 ZBTB21 SMIM8 HEPH RPS24 DNAJB11 PCK2 VEGFA ZSWIM5 ZNF219 PTPN14 KIT ZCCHC9 PKNOX2 TIPARP NSMCE3 SALL2 UCHL3 GPX3 FRA10AC1 TEX9 TSPAN13 RBPMS2 RPN1 FAM220A RPL15 VDAC1 POLR1G MRPL11 DNAJC21 DDX1 ADAMTS20 MEX3B COQ9 GNA14 IRGQ GUK1 DMRT3 EIF5A BCOR PNN NELL2 FOXP4 COL1A2 PCLO ENAH GNA12 SDC3 TMEM38B DDX27 CKS1B CEBPB NDUFAF6 ZFYVE21 FOXB1 ZDBF2 P3H2 CTDSP1 TTC3 DNAJC7 CDV3 CDK12 TARDBP HDHD3 INO80D UBL3 NSUN5 MED22 MCM2 CKS2 BARHL2 SAMD5 DESI2 DSP HOPX KIF2C NKD1 YBX3 HSPE1 TOP2B GABARAP IMMT JKAMP LMX1B EZR RBM26 RAC3 WFIKKN1 C1QBP NAA16 SNRPA1 CHCHD2 PDRG1 ELL SEMA3C APPBP2 KCNQ3 VSNL1 SCAPER ZNF260 ANO1 SOX3 GART TSPAN4 PIM1 DRG2 LIN52 FHOD3 RNF152 U2SURP FAM193A RNF157 FZD9 PSMA2 SCAF1 MEST M6PR BCAM VIM EXOC4 IQGAP1 TEX10 CCNJL NRIP1 IFRD1 PAX7 GADD45A GNB2 SLC7A5 UBXN11 SLC35B1 TUBB ZFAND5 CBARP AMD1 PRPS1 PLEKHG1 EBNA1BP2 HHIP ACTL6A DENR NME1 JAM2 MT-ND3 PPP1R11 RSL1D1 EIF4G2 RABGGTB NSA2 TOMM5 WDR12 EEF1G DCTPP1 FZD2 EIF5 PLAGL1 PIK3R3 MRPL19 UBC EGLN3 GAR1 AARSD1 LMO3 HES5 CX3CL1 POLR2G RPL26 ADSL USP36 HNRNPK DDA1 PRKAR2B RCN3 IGSF21 RPS8 WNT5A MRPS10 SIPA1L2 RPS9 PTCH1 HUS1 NUDT6 EIF3F ANKHD1 IFT27 EIF5B SYT7 ACSL4 DGAT2 TOP2A EXOSC3 FREM1 PTPN2 FNTA RPF1 MRTO4 BOP1 EIF1 RPL22 FGFR2 MACF1 SLTM BMPR1A DCAF12L1 SPON1 CRLF3 FBL KHDRBS3 KXD1 TIMM17A EDARADD BEX1 TALDO1 ARMC6 AXIN2 NMD3 ARID3A PTEN STIP1 GEMIN2 MAGED2 RCSD1 MPHOSPH10 MAML3 PLEKHJ1 B4GALNT4 ZNF423 RPLP1 LPL ARHGAP24 GPSM2 RDX UBE2V2 UCK2 PPP1R10 PFN1 PLIN3 CHRAC1 TUNAR LLPH SMIM13 ADAP1 PSMC3IP GNL3 CCND2 VKORC1L1 NAB2 THNSL1 RPL9 HNRNPM PTGES3 NOP14 GCAT SLC1A5 PDK1 WLS SRC ROR1 PFDN2 DCUN1D5 PRRX2 NKX6-1 RPL30 RPS29 GLRX LIAS CRCT1 BTF3L4 HINT1 GIPC1 DPH5 BLMH MRPL42 EIF1AD RTN3 CALN1 DSN1 SKP1 CYB5R1 PPIA TRA2B ARK2C MTCL3 ENPP2 CREBBP CEP290 GALK1 SRPRB ACO2 ARHGEF25 DDX18 CTH ARHGAP33 ADGRL3 NOP2 LRRC8D RPS3 TRIM54 GID4 DNAJC8 ZMYND19 TRIM37 ITGB8 SLC7A3 UNG RPL12 HEXIM1 RPL27 PEG3 PSMB3 GNL3L STARD4 EIF1AX CIBAR2 CENPE BOLA2 RPL3 PTDSS2 FLYWCH2 SLC1A3 ATP6V1A BHLHE41 SLC20A1 SIN3B HNRNPDL ZC3H4 FOXD4 PRCC PRR5L RPS6 FAT1 GOSR1 FIGN PBDC1 KIF22 SAFB YWHAE ZCCHC18 CBX3 FUBP1 CNBP WBP4 SHISA8 BCAS2 BOC RPA3 TTYH3 TMEM147 ATIC TYW2 TRPS1 HMGB1 KNSTRN CES5A FBRSL1 MRPS23 CCNA2 TIMP4 ZRANB3 FST GRIA3 SPRY2 CLUH UNC13B GAPDH NUP88 ZIC1 KCTD12 SLC25A5 ZFHX2 BRCA2 HSPA9 KLF3 HES1 SPRED3 HEG1 RPL35 NHP2 ELAC2 DDX54 UTP11 PCDH17 ABR MRPL14 DBN1 DLG1 KCNA5 EEF2K SNN RXYLT1 RPS27L SARNP TENM3 TRAPPC1 ATP2A2 HAUS1 PKN1 YWHAQ PARK7 MAP1LC3B LSM12 RIC8B ROPN1L ST13 WDR43 ELOB SLC38A2 DDX5 IGF2BP3 DNAJB4 GFER EEF1B2 NR2F2 ACADM PCF11 PRDX3 SMS FGFBP3 AIF1L URI1 HNRNPR RHOB DCC RPS25 HERPUD1 ZBTB16 KLHL9 MAGI3 HINT2 SEH1L PSMC6 AUTS2 GPR153 PPP1R15A CRNKL1 MACROH2A1 RAMP2 CNN2 LMAN1 ABCA3 CNIH1 KMT2E UCHL1 ST6GAL1 ARMCX2 MRPL20 BCLAF1 ATP23 TRAPPC6A ANK3 HMOX1 NSMCE1 TBL1XR1 LRIF1 FZD7 EFNA5 TSEN15 PACC1 PUM3 PSMB5 EPRS1 TLX2 HIRIP3 JMY CNTNAP2 EXOSC9 GFRA1 RPL18A TSKU NLK CPNE8 LDAH NOP10 ULK2 UTY EHMT1 INTS6L RPL17 CRCP PUM2 CACNA1A HSPA8 ADAMTS9 PAX2 ID2 MEN1 TSPAN33 LRRC10B H1-10 DPH6 TSC22D1 PHF7 MCRIP2 PDAP1 RCBTB1 CDK1 H2AX IDE WIPI1 ENTPD6 TPP2 MSI2 KLHL29 PLEKHG2 SAV1 EIF4EBP1 E2F4 WDR81 TMED5 SFRP1 NAF1 TMEM165 FXR1 TNS3 COXFA4L2 THNSL2 MYLK TUBB4B MSMO1 TACC3 PARN RADIL GJA1 SRPK2 HEATR3 LFNG MEX3A HIPK2 GOT2 GSE1 DSTN OSBPL1A TRIM56 LDLR PSMC4 ATOX1 KRTCAP3 CBLN1 OPTN LRATD2 FKBP2 CNOT6L RBBP7 UBE2K RAET1E SIAH2 WSCD1 CIT PTPRG EN2 IRX3 NGRN SMARCA4 CHGA GYS1 TNKS2 HNRNPH2 CADPS IRX2 RPL28 PRDX1 CDKN1A RSL24D1 SND1 UBQLN2 SLC30A3 TMEM64 ADM2 MAP4K5 RABEPK SRM TGFB1 PPM1L RUFY3 STK3 TMEM106C NANOS1 GTF3C6 PYCARD CSNK1E ASNS PPIE ZFP62 ACAA2 CCNE2 GLT8D1 SRPK1 UBTF H1-1 PHF21A IRS4 SSU72 ELF4 RPS14 ATP11B SCD5 MTBP INSIG1 METAP2 G0S2 CNPY1 SORBS2 SIGMAR1 RPS15A CSNK1G3 MEIS1 COA4 IVNS1ABP IARS1 MTTP TMEM260 DOCK1 NOLC1 SCG5 MYCN RAN NHSL1 UTP20 PDHA1 OSBPL2 RPL23A RPS28 SYMPK RPL27A ZFP36L1 POLR2E EZH2 POP5 TIMM13 SUMO2 MDC1 SFI1 GSC2 SDC2 UTP14A FABP7 CACYBP ATP5MC1 VDAC2 CCND1 DYNC1LI1 PSPH FAM111A SELENOS PWP1 NR2C2AP TEAD1 TOMM70 MLEC GHITM RDH10 SFR1 CKB SSR1 POU5F1 SMAD3 SMDT1 U2AF1 ZIC3 TBC1D10B PSMB10 DST RPL11 PIM2 AMOTL1 NDC80 CENPF RRP12 MTUS1 MAN2A1 RPL37 RPS15 SLC39A7 ECHS1 KMT2A UBB SNRK ZC3H15 CALM1 ATPSCKMT RPS6KA3 RFX3 CFDP1 MTCL1 RAB34 GCH1 MND1 TNNT3 DDX39A RASA1 OAZ1 WNT8B LYPD2 KDM5D KYAT3 RER1 SCUBE1 CHTF8 CENPB CLIC1 FZD10 BUB1B PTCD3 PEG10 ARF3 EFTUD2 DTYMK EXOSC2 NOTCH3 CAND1 EPHA8 ARL4A YARS2 VCAN SESN2 PDZD4 LTN1 ATP5ME EEF1A1 CDH2 KLF15 SLC29A1 SLIT2 SWT1 H1-0 WDR45B CALR H3C3 REXO2 MYBBP1A HELLS PAX5 HAX1 WNT1 MYL6 TMEM127 PDGFRL FOXJ3 TPD52L1 EEF1D EIF2B3 PIAS1 IPMK IGFBP5 ANKLE1 TRMT112 GNAO1 PPP2R5E LMNTD2 PDCD6 MRPS25 MAD1L1 HSPA4L TMSB10 SNRPG DCTD ELOVL4 LIN28A FGF8 CCN2 NVL SERPINH1 GLI3 CLK1 YARS1 PSMG3 SYP FGF5 APP IRX1 ATR JPH1 SOX21 PHB1 RPS11 NARS1 NUDC DZIP3 TOMM40 CCNE1 EDN1 HK2 NUDT5 ACTG1 GJC1 WNT4 APC PAX3 CCDC25 WDR36 SLC49A4 FKBP5 DHX32 FAM162A KDM2A ARHGEF17 ACVR2B FLRT3 NEDD8 XKR5 TAGLN2 PACS1 COL2A1 NRP1 FOXP1 DUSP19 RAE1 PITHD1 TMEM259 CD320 RPL23 AKAP9 BUD23 EHBP1L1 SF3B5 WDR19 UBE2R2 SRP19 RRP9 NFX1 SEMA3A RANBP9 MEX3C CHAC1 MAT2A SREBF2 AGFG2 HMGXB4 ARHGEF9 MAST4 BATF3 PRPS2 DCHS1 CHCHD4 KRTCAP2 P4HA2 CBR1 MRPL28 CDK6 MKI67 SLC1A2 BRSK2 CDH6 RAMP3 DCAF1 CERS4 CADM1 TNRC18 CRABP1 GTF2H1 SH3BP1 NEDD1 PHF10 SLC16A3 CCDC160 MRAS OGFRL1 RPS17 TECR KDM7A PEBP1 FRMD4A SOX12 CYC1 IDI1 RPS23 ZBTB20 ALDH4A1 AGPAT5 LMO1 TMEM158 PTH1R NT5C3A RPL7 TASOR TMA16 PRR7 SCARB1 KPNA3 NADK RBM11 CYCS LRP1 WDR70 NAA10 SLC7A1 ILDR2 CDC42 BAZ2B GRB14 NMT1 SOD2 HELQ PEX13 CACHD1 MAB21L2 NOVA1 RPS12 REXO4 SLITRK6 BNIP1 SLC25A33 PDS5B ARID2 BOLA1 DDX42 PGD RUVBL2 EEF2 NEUROG1 HSD11B2 DDX3X CNOT3 CDK11B MAPRE2 TRIM35 PROKR1 SNUPN JAG2 SRSF6 IL12RB1 MDN1 ODC1 DNAJC2 MAML2 PCNP AARS1 NFE2L1 UBE2QL1 TRIM71 ROBO1 AMOTL2 NINJ1 WWTR1 BTF3 LARS1 DBX2 OLA1 UTRN KRCC1 GATB SYNE2 NIT2 SDR39U1 PDIA6 COL18A1 CERS2 MTHFD1 WBP1 ANP32E PLCH1 KANK1 ANKS1A POLR3G LTV1 AJAP1 ZFHX3 NAV2 MID1 RPS27A SELENOK LY6E BOD1L1 IFRD2 CFC1 NAV1 PRR5 STEAP3 PHACTR4 EFNA3 APRT MEIS2 CCT3 SLC38A11 H3C4 PALLD CYB5R5 HIKESHI MID1IP1 FTH1 TOX3 S100A6 EXT1 ANAPC16 TIMP3 RAVER2 RRP1 TRIM2 ZRANB1 EVI5 NSUN2 MRFAP1 EFNA2 NT5C COQ5 SNRPD3 CMC2 RPL29 ZGRF1 GLIPR2 RUVBL1 RERE ARPC1B EIF6 TMEM14C SNRPN OTX2 LYPD6 SRSF3 RPS16 NIPBL FGF18 TMEM97 RPS21 ANP32B HADHB DLL1 SRGAP3 BCL2 COX7C PRPF18 PAX6 RPL41 CROCC DCAF17 JARID2 TMEM47 GZF1 RPL14 EN1 PSMA3 AIMP1 STRAP CCT8 GAREM2 HES3 EPOR KIN RPS13 NSD1 CENPA PITPNC1 IGFBPL1 MTHFD2 PDCD4 IFI30 MRPS5 YDJC SOX11 KIF1B EIF4A2 TMEM39B NOP58 PHLDA1 GCSH RPL6 GRB10 P4HA1 YRDC NUCLEOLIN ZIC2 FAM110D IMMP1L CACNA1B PDCD11 FZD3 CSNK2A2 RPS10 SPATA6 CYP51A1 NIP7 PRMT1 CLASP1 CCDC177 PITPNB CHORDC1 PPP1R1A KCNA1 CCDC62 POLR2L SPRYD7 SLC35H1 TCOF1 RPL10 ZMYM4 SDF2L1 E2F3 LRP2 GPM6A NRP2 PLEKHA1 ANXA2 BCL7C STAG3 PHB2 STMN2 NRXN2 GLMP APOOL NUAK2 CDON UTP14C ZWINT PCMTD1 RPS18 SET FOXD1 RASSF3 KPNB1 WWC2 ARID4B ZSWIM6 LYAR LARP4 ADRM1 UQCRQ RYBP RASEF ALX3 PLAT
Column: media-11.xlsx-midbrain-MHB-gene

Genes (1758): SMS SGK1 RPS27A UQCRQ ITPKB FUT8 DDX3Y RDH10 HES6 RPS27L FAF1 TXN2 NKX6-2 SWI5 PLAUR SPG21 WDR19 SMARCC1 SETBP1 GSR PDIA3 EML4 FNTA CYP51A1 CDH11 NID2 GDF10 CASZ1 BACH1 ZNF423 PAX3 UCK2 DDAH2 RERE UBE3B NBEA PSMD7 GAL3ST1 WLS NAA10 ARL8B ZC2HC1A RPL22L1 USP14 VAMP4 EXOC4 SASS6 FDPS IFT25 TMEM59 MAP2K6 LSM3 GSPT1 PTPN2 LRRN1 C1QBP OST4 MPHOSPH8 MVK PHC3 FAT1 JAM3 SMCHD1 IRX5 SULF1 ZIC3 SHISA8 RPL18 FAU SKIC3 PXDC1 RRS1 RPS25 ORC6 XRN1 NRG1 SESN3 RELL2 RBBP7 KHDRBS3 AP3B1 ASPM RPL14 H3-3B GNB2 L2HGDH TTC3 GIT1 HAPLN3 MSX2 PICALM SNRPD1 DNAJC3 RGL1 MT-ATP6 RAP2B TPT1 REXO2 VCAN PMP22 RPL23 RAB3IP EBNA1BP2 PTPRS RPL15 EEF1D SERTAD2 MRPS6 EDNRB GTPBP4 REST RPL32 ENC1 CITED1 DEPDC1 APOOL SSR4 ATP5MC1 MANF DDX19A AHSA1 IGFBP5 UPF1 EIF1AX BNC2 SDC3 RPS15A EBPL AKAP7 HBP1 XPO1 FN3K PIK3CD PIGN RPS18 EML1 PIK3IP1 BAZ2B CMAS PLAT AFF4 HMGCS1 RFC3 FHOD3 CYB5A SCP2 BEND3 ATP6V1E1 FGFR2 PSMD6 TSPAN7 MKI67 PDCD11 ID3 NSUN2 LAMP2 DNAJB11 SLC27A2 RTN3 TRA2B DSP EPHA7 GDNF FZD1 RPN1 FCF1 E2F2 RRM2 MPC1 GLCE RSL24D1 DNAJC12 SALL1 MRPL53 TMEM237 PDAP1 MIA2 THBS1 NUMA1 MAF1 ARL4C FKBP1A MS4A7 HIVEP2 CD63 HSPA4 KIF5B IRX3 IRF2BPL KDM5D DENR G2E3 GRB14 EPOR MRPL12 FLRT3 FBXW8 GLI3 RPL27A SRSF1 CLEC2L NADK2 HCK DBX1 RTCA PBDC1 CAMK2G AKAP13 RRP1B IKZF2 ARID3B SALL4 TMA16 PSMC3 APOE LY6H MRPL22 TMEM161B MIF SRP19 FAM193A SIVA1 PPDPF DARS1 ALDH7A1 MEST CHSY1 TXNL4A CBLN1 YBX1 RHPN2 DHX15 SLC16A3 KIF4A HOXA3 CHM PFN4 MDC1 SFRP1 GLI1 PARK7 NVL PRDM13 ROBO2 SLC7A7 RPL36A WDR6 SYNRG LSM4 SFXN1 AAMP RNFT1 YAP1 TTC32 EVL SERBP1 SRPK1 KNSTRN TMA7 TRAF4 SNRNP40 GLUL SPSB1 ARRDC3 IL6ST RNH1 NT5DC2 DCAF7 CPN1 TPX2 EEF1B2 ZFHX4 MDH1 CHCHD1 MAGED1 SCCPDH FOXA2 POLR2H LDB2 TMEM256 VIPAS39 PSMB3 TSEN34 H4C1 CTSL PLEKHA6 GOT1 CNOT3 EXOSC3 AMD1 APLP2 SYNCRIP HK2 DUSP4 NEFM FAM133B BCAT2 HES5 RBM22 NF1 PTPN13 MKX FCHSD2 CFDP1 HNRNPM CHD4 AJAP1 TPM1 TXNL1 UBE2E2 RPS19 GSTM2 FOXO1 PPP1R14B DLX5 CCNI UBE2K SLC25A4 CCDC18 WSCD1 NCAM1 BANF1 APELA MT-CO3 COX16 EFL1 BZW2 OTULIN CFL1 EXOSC2 CXXC5 ATP5MC3 MITD1 PDIA6 SOX1 CAD EZR NPM3 RPL11 PPA1 COQ8A MET AHDC1 RCBTB2 CTTNBP2 FTL TOMM7 TLCD1 MIB1 PSMA7 CISD1 MRPS21 KLHDC8A H1-1 SNRPB MT-CO2 MGMT WASF1 LPAR1 GLRX5 MARVELD2 TALDO1 ARL4A PPIH TXNRD1 PUM3 JAK2 ISY1 BLMH HOXD3 SQLE FBH1 RASAL2 SMIM11 BOK NDUFB5 NEO1 CCN2 GJA1 EGR2 CACYBP FAM110D DCTPP1 MRPL28 LPAR4 HNRNPK CYP46A1 PDGFRA NEBL ARPP19 MECR NOC3L DYNC1I2 DRD2 FOLR1 TNS3 ARL6IP4 KDM2B ATP5F1E MTHFD1 BRIX1 SUMO1 PIMREG PHLDA2 ENTREP1 SRM PIGQ EDA2R NHERF1 LAPTM4B SEMA4F PCBP4 MRPS33 SEC61B TMEM184C ADAM12 SRRT STIP1 NET1 CYP26B1 YRDC PLA2G12A CTH DPY30 OSBPL1A SLC25A33 TRIM71 DAP SLC1A2 MTURN TRPC4AP DLGAP4 OLFM2 MAT2B RPLP0 RPSA SRRD CHCHD4 CHUK FXR1 SUSD4 WNT1 PLBD2 AMN CRNKL1 SEPTIN3 MXD4 FGF3 RBPJ DDX1 NAB2 COA8 CHCHD2 CBX1 CTSF NR2F1 IHH FBN2 CNTNAP2 SMC4 GOLM1 RPS16 IGFBPL1 PRDX6 PRRX2 MDGA1 FGF5 HIGD1A ALDH1L2 MMP2 NARS1 ACTC1 DNM3 KIF1A MAPK3 XAF1 CARD19 MSX1 RBFOX2 UPF3B SCN8A CPSF4L COX18 DPH3 PLEC OTUD7B ERGIC3 MYLK FOXE1 PABPC1 RPS3 CDC34 HMGCR PLEKHJ1 TBCK MRPL19 SLC38A2 FUBP1 MT-ND4L EIF5B ELAVL2 NHP2 RCC1 DDIT4 UBA2 SLC35G2 GABRG1 ZNF496 NGF RUFY3 OGDH ZNF318 NOP58 SNRPN NRIP1 SNRPD3 CERCAM EIF2S2 PDZD4 PTN RFX4 PSAP UAP1L1 SUMO2 HSPA13 PTGES3 MT-ND4 KCNE3 PDE11A TRA2A ROMO1 PPID ZMYND8 ADAMTS1 MCRIP2 PPP2CA UQCR11 ANAPC11 SPATA13 HAS2 ATP5MF LDHB SNRNP200 RPS5 WSB1 TUBB SPATA6 SLC7A1 RFLNB WDFY1 BRK1 NOP10 FKBP4 IL17RD RPL4 UTRN GRINA NCAPD2 PIPOX METTL27 EXOSC8 STXBP4 RCN1 SLC6A15 DIO3 EEF1G FAM110B VIM PNO1 DYNC2I2 MTCL1 TACC2 RBMXL1 CACHD1 RAB33A MYH10 GRPEL1 KNOP1 ARID4B RPS29 PGK1 RPL18A DHCR24 TSC22D1 YPEL3 XRCC3 IFITM1 TLCD3B RHOA PUS7 JUN EDN1 MPC2 TM7SF2 SINHCAF AK7 CHD7 TM2D3 FASTKD4 KDM5B B4GALT6 KMT2E ANP32B NDUFC1 H2AZ1 VLDLR SP8 PAPSS1 ZBED5 DBI PXDN SLC25A3 ZDHHC20 P3H2 ATF7IP STRBP EIF5 TNRC18 FAM168A ATRAID HSD17B8 BCAT1 IFFO2 GKAP1 DNAJB6 ANO1 CECR2 PHOX2B PDXK BNIP3L AFDN PIM2 CXADR PITPNM2 PRKRA UQCRB BOLA3 PHPT1 ATP5IF1 CADM1 CACNA1G DNAJC11 GATA6 MAF PTPRZ1 SEPTIN6 NFAT5 TRPS1 AK6 FGF4 GTF2H5 RPL35A MDK PEG3 SCD5 ADGRL2 DDX39A UNC5C BSG RGMA RNF157 PSMA2 USP47 DAAM1 CETN3 TCERG1 ATP5MG TOMM5 PORCN PRSS23 AP2A1 TBL1XR1 HNRNPUL1 SCLT1 BCL2 NRP1 MTCL3 CSE1L SMN1 SNTB2 NTRK2 RAD9B ORC2 RARS1 SLAIN1 KDM7A TXNDC17 WRN RNF14 FIGNL2 NDC80 H2AZ2 RPS13 AIMP1 DCTN1 RPL29 CCDC191 BASP1 XBP1 CCNE1 SSU72 IMMP1L HOXA2 RACK1 ERI3 DIMT1 SYT11 TUBB2B PIK3C3 NCBP1 MRPL18 SPC24 PPIA NPAS3 KCNA1 OLA1 DHCR7 DYNLL1 RHOC MYCL ATP6V0D1 MREG RRAGD PFN2 MAP4K4 SPTB FASN ASGR2 SOX18 EID1 CBX3 MTDH ZHX1 FIG4 TIMP4 RPS10 TRIM35 PSMC4 RPS28 NCAPH2 LMO3 TIMP3 SEC13 NAB1 TBL1X CNTD1 RPS15 TLE2 PLCE1 FIGN PFN1 FBLN1 TOMM22 GART MXRA7 SAXO6 DECR1 RPL41 NDNF NUDC SEC61G CTCF MYBBP1A NFYB SPTBN1 NEDD8 RANBP1 U2AF1 HSPD1 ZFAND1 SCAND1 HRAS DYNLRB2 C12orf57 SORCS3 UTP18 PFDN2 ANTKMT ADM KPNA1 VANGL1 PRDX4 TBC1D17 SRP72 NAA35 FKBP5 MAP1B RGS2 KAT6B RYBP RAD51 LLPH MSMO1 DDC SMOC1 KDM4A RPL21 KRCC1 SLC25A5 COX6C PTCH2 NPDC1 ITGB8 TRIM2 RASSF7 PCMTD2 PLCG1 LAMA1 ARF3 KDELR1 EEF1E1 CTHRC1 GCAT CRYZ ZBTB16 FOXD3 COX7C AFF1 STUB1 CDON EIF2S1 NFE2L2 GJB3 WNT9B CCDC137 JAG1 NTNG1 COL23A1 EPRS1 POR UQCR10 ATOX1 CTNND2 SELENOS BIK SNRK MT-CO1 DYNC1LI2 VSTM2B HEATR3 HOXB2 DPYSL5 HES3 NAV1 POLR2G EFNB1 NUTF2 EPHA8 POLR2L NARF UBE2I CALR CEP164 CCNE2 RPL38 ATIC PFKL SCOC STK26 RPL30 SEC14L2 SACK1G CBFA2T3 CCDC124 COX7A2L GMPS SELENOH CCND2 CELF2 ZNF106 ZBTB20 ME3 SLC39A7 EEF1A1 RPL27 PA2G4 PET100 EIF4E KLHL29 SLTM RPS12 TOP1 WNK1 LHPP LRRCC1 BTBD10 RPL36AL SHCBP1L SFR1 CHD1 TM9SF1 ABCF1 MCM7 ZBTB24 MRPS22 RPS11 AKAP12 PAX7 HMGB1 CDH2 INCENP EXOSC1 PYGB DNAJA1 CAMK2D SLC44A5 LARP4 RPS4X TSHZ1 TTC28 PCBP1 ZCWPW1 SYMPK SKP1 IGF2BP3 ZCCHC18 DYRK3 PTH1R OSTC MAU2 TLE5 ST8SIA4 FXYD2 TIMM17A IFRD1 CDV3 CFC1 KIF18B DNPH1 MRPL42 ANGPT1 SLC1A4 RAMP2 ATP8A1 GOLGB1 MAST4 PREX1 UBASH3B LGI2 NME1 CDK2AP1 TPP1 UBE2V2 TGDS ODAD4 EFNB2 HS2ST1 RARB TMEM88 PTEN CRTAC1 ZSCAN10 BICRA DDX5 WDR45B POLR2C ETV1 ANXA9 NID1 TPM3 CDC23 NAMPT MRPL34 TIMM8B TIAM1 PLK3 FKBP3 ANXA2 NUCLEOLIN DLEU7 SCG5 SLC2A1 RPL13 TUBGCP2 GORAB NKX6-1 OLIG1 PLAGL1 ADGRL3 CIAPIN1 RO60 DOCK9 MLLT3 RIOK3 TNFRSF10B NPC2 PIM1 SFRP2 COPS9 ING5 RPL12 ARL6IP1 AKAP9 MYO10 MT3 LRATD2 ANP32E ITGA9 FOXD1 RPL35 ITGB3BP DERA ETF1 CMTM8 NME7 SNAPC2 TWIST1 GSTZ1 VWA5B2 CAPRIN1 POU3F1 MT-ND3 TMEM117 CDC42SE2 CIMAP1B CYCS MT-ND2 PCBP2 HELZ EEF1AKMT1 MRPS28 SNRPA1 CUL7 CIZ1 IRX1 LDLR DNAJC21 TMEM147 SERF1A RBP1 RPRM PRPSAP1 LYAR FAM181B MSI2 NIP7 CALD1 ACSL4 MYL6 YEATS4 RLN1 HEBP1 MCL1 INSIG1 LSS COL18A1 CHD3 RNF10 CBS DZIP3 RB1CC1 POLDIP2 MYEF2 SRSF2 CRY2 CUX1 HS3ST1 AQP11 BRF2 TBCB CMTM7 CALM1 ABHD16A FTSJ3 SHISA9 SNX18 SLC35B1 ARMCX2 PLCH1 FKBP11 HMGN2 MGARP ARL13B ZIC5 HES1 TMEM205 GINS4 NTN1 MKKS SELENOW BZW1 MEIS2 KDM6A ODC1 POMP RPS7 BRD8 FGGY NAA15 HACD3 WNT8B EPB41L2 MAML3 IDH2 KLF3 MYO5B METRN TRAPPC6A ELOC DOHH RBM28 BLM MLF2 BCKDHB SGK3 SCD FABP5 ATR ITCH RNF168 FGF8 NIPSNAP3B DNAJA2 YPEL1 APRT RIMKLB GAS2L3 PFDN5 PPP2R2B WDR4 SNRPC NSFL1C TET3 TNKS2 NSG1 PTBP3 LRRC45 ADRA1A SDK2 BARX2 ATP5MK COL12A1 QKI UTP11 CTSA ATP2A2 TERF2 HSPA5 SNRNP25 WDR70 ZCRB1 PTGR3 SOX4 RPL34 LMX1A ABLIM1 RPS9 GPX1 RPL37 GNAS LSM2 NLN MED8 DBX2 HMGA1 TOMM6 CHD6 MCM4 OXA1L ZSWIM6 PPIE BET1 ADCY1 UTP14A DEK DCLK1 TMEM14C TCHP RTN1 PLA2G7 LRATD1 SSBP1 NREP SELENOM NR2F2 PDLIM4 DNAJC17 EIF3H HELLS USP15 FAHD2A ARHGAP33 UTP15 MCM2 EHMT1 RRP9 RPGRIP1 SMC1A TOX3 YWHAE RPS6 TDRKH SCUBE1 SLC17A9 DHX9 CIT ORAI1 OGT ERLIN2 PCNT MAT2A CKS1B NSA2 CNDP2 H3-3A GNG13 FREM1 SNX30 SSNA1 ATP1B1 NEDD4 DMD RAD50 PSPC1 IFT81 EVI5 KCNK1 FZD9 DPYSL3 DLC1 OXSR1 PTCH1 RPL7A ARID3A NEDD9 GTF2A2 OPCML ZNRF1 VAPA ALDOA EMX2 ANKRD12 DUT IRX4 SAMD4A KCTD12 EFNA5 MAK16 SLC29A1 MT-ND5 EHBP1L1 LDHA SHROOM2 TCP11L1 ADGRV1 HNRNPAB CRABP2 RPS8 SPAG16 FAM171A2 POLR2I USP2 DTNA CSRP2 GABARAP SEMA3C SDF2L1 ELMO1 RHOBTB3 MID1IP1 RPL19 NMT2 OLIG2 PCNX3 ATP5PF TCN2 SRF SNU13 NKX2-2 SET TMEM97 COX5A NKX2-4 RPS14 ID1 FBLN2 NR6A1 FEZ1 ATP5F1B TJP1 MID1 SPAG9 LZTS2 RPL3 UNC13B KDR RAB20 DCAF12 TRIM41 ANKRD11 IRF1 RPL13A BUD23 HINT2 RPL9 WBP11 CCDC160 PSMD4 TMEM123 CWC22 BATF3 TPBG CEP70 ZCCHC9 NKX2-3 EPHA4 APBB1 LMO4 ACTL6A PPP2R5A WDR43 CDCA3 DCAF4 EEF2K LONRF2 PRDX5 FYRD1 ZNRD2 SPART CCDC166 BMPR1A UBR3 RPL26 UBL3 BDH2 NDUFA5 LSM12 ALYREF PPP3CA MRPL11 RAVER2 ARRDC4 GAS1 AFF3 RPL17 INO80B ATP5ME API5 SEMA5B APOC1 CETN2 FNDC3B EP400 SON ABI2 PHF21A RPF2 HMOX1 CKB TAF1B MGA PKM S100G RAB34 MAFB IQGAP2 EXOSC7 RPLP1 NDUFA3 KMT2C POU3F3 TNRC6C TCF12 GREM1 ZWINT CYC1 SARAF CRABP1 TSEN15 SCRN1 OAZ1 TMEM183A LARP7 SOX11 POLR2K PPP1R3C RPS23 SLC1A3 PSMD12 DYNLT3 PRR5 PNPO RALGPS2 EIF4EBP1 TANC2 IGFBP2 TOMM40 UBE2M PAPPA RSRC2 PALM2AKAP2 HSD11B2 ZIC1 GRB10 GCSH ARHGEF10 PRDX2 RPL22 MRPL20 FGF18 TCF25 CNBP NES PGS1 CCDC177 TUBG2 PAX6 PHB2 FHL1 MED13L LRRC59 UCHL3 CHORDC1 HNRNPF ZNF148 CD24 DGKK EIF1 DDX21 HSP90AB1 KLHL24 DDX18 USE1 SMC5 PLK4 EEF2 DSTN EIF4G2 OSBPL8 SYNE2 LSM6 COX17 ERH H2AJ HSPE1 TXNIP KIF1B BRD2 CDH20 SV2C BHLHE41 SREBF2 ISYNA1 JRK GAL SERINC5 SLBP PUF60 ING4 SOX21 PSMC6 OMD TMEM238 XRN2 ARPC1A ZC3H15 H1-5 TMEM17 ALG2 NPM1 HSP90B1 DKC1 HPRT1 PDZD2 SLC71A2 HJURP TFAP2C RPL28 BAX TLE3 SEMA3A CCDC77 TOMM20 EIF5A PPP1R9A CGGBP1 DDHD2 PCDH8 TARDBP RPL23A RMND5B GNA14 TMEM47 RAB11FIP4 ELOVL6 LHX4 GREB1L RPS24 HIF1A CLIC6 SPARC PLGRKT COXFA4 CARD6 CRELD2 PHF5A TMSB4X HDAC4 MRPS26 COL4A1 AXIN2 DYNLL2 MRPL17 MAGOHB CNN3 EIF3F BOLA2 HAT1 PKN1 KATNBL1 ITGA6 ZIC4 ACTB RPL10 FHDC1 RAN ST13 MRPS18B SLC35D2 MRTO4 KLF10 GPRASP3 CLIC1 GPR153 DAD1 VPS35 ARHGAP24 SALL2 SRSF9 TMEM108 ETFB CNIH1 PEG10 ZFYVE21 CTNNA2 CAND2 CDK5RAP2 TECR STXBP5L SCUBE2 VMAC MEIS1 PFDN1 THEM6 ARPC5L COMMD9 TXNDC16 TCF4 MED25 KLHL4 DNMT3B UBE2N WDR35 VEZF1 PRDX1 TLE1 SF3B5 PHC2 SNRPD2 RBP4 MPV17 INSR MEOX1 FST RAB10 FZD10 STOX2 SFI1 PSMC3IP RBBP4 SLC4A7 RGS9BP CCND1 TNFRSF21 RPS20 MCM3 NMT1 CABP7 COX7A2 CBX5 MT-ND1 PSRC1 CDC26 SLC30A3 DCAF8 CENPF LGMN JPH4 AMN1 GLT8D1 SOX2 RPS21 HOXB1 N4BP3 SCAPER GNL3 STARD4 ELFN1 PARD3B PLS3 H2AX H3C1 NUAK1 ALG13 RSL1D1 SMO PCYT2 KLB CHD2 DAND5 HOOK3 CGRRF1 FREM2 CDK6 OPTN ZIC2 TMEM8B BEX1 RPL6 HMGN1 SNX2 FZD2 MAFF GAPDH RABAC1 KDM3A CNTFR IFITM3 PDGFA ATP5F1D B4GALT2 MTHFD2 SLC2A3 KPNA3 GIGYF1 SLC1A5 TSPAN14 ELOB BCOR RPL8 ACO1 DROSHA PRMT1 PSMB5 TNRC6B EIF1B GUK1 RPS17 MAP7 ACAA2 TENM4 ILDR2 TFDP2 FOXP1 PHKA2 DTYMK SNRPG HMG20A PTOV1 TIMM10B LPP HAGH COQ9 METAP2 TEAD1 RPL10A RRAS2 ISOC1 H2AC12 COL1A2 RUFY1 TSHZ3 RGS11 BTG3 ACTG1 PPAT IDI1 EFNA4 POU5F1 DCUN1D5 PIN1 CDCA7L HAX1 GMNN ANAPC15 FLT1 SCYL3 CCBE1 TBC1D9B PPFIA4 SRRM1 PRODH2 UBTF YWHAG OSBPL5 DLL1 SOX12 ZEB1 EIF4B PCSK1N PDCD5 PRP4K NPRL2 USP11 SLIT2 MRPL57 NME2 CRMP1 CMC1 IGBP1 CPNE5 NAV2 MTTP HNRNPDL RPL5 RASSF10 THOC7 TIPIN SDC4 LRP1 IRX2 LOXL2 STMN2 BOC SLC12A4 POLR2D TLE4 ZNHIT3 UBL7 IDH3G RPL7 HS3ST3B1 SIN3B TIMM13 H3C7 HSPA8 EFNA3 STRAP DEAF1 ZFP36L1 VARS2 MTF1 PPAN SUDS3 SLC37A4 PSMC5 CITED2 EDF1 PTMA TPD52L1 CCZ1 TSPAN4 APEX1 GRN TAGLN2 NFKBIA CX3CL1 PSMA3
Column: media-11.xlsx-hindbrain-gene

Genes (154): CCND2 CCND1 PSMC5 TMEM256 RPL17 RPS6 TPD52L1 RPL18A NES WDR43 APRT RPS23 ADAMTS1 GLI3 RPL13 RPL32 RPL23A RPS10 RPL22 SOX21 SOX11 TIMP3 NMT1 RPS20 SRM PIGQ NR2F2 RPL8 TAGLN2 CRABP2 ZFHX4 WLS RPS5 EIF5A MED13L PIM1 NME1 EIF5 SLC38A2 FST PLCH1 RPL7A RPS18 FOXP1 PCDH8 PPIA PTCH1 GAL MSMO1 NKX6-1 PPA1 RPL27A RPS4X PAX3 SDF2L1 TNRC18 DDX21 PAPPA RPL3 SINHCAF RPL7 WSCD1 MCL1 RPS27A RPL28 CBX3 MSX1 FOXA2 PDCD11 RPL18 RPS16 ZIC2 RPS25 ROMO1 RPS14 YWHAE RPL21 CCNE2 RPL4 ATP5ME RPS3 FIGN NDNF ARL4A RPL15 RPS15 ZFP36L1 PTGES3 GAS1 MEIS1 EIF1 EFNA5 GLI1 EIF2S2 NSA2 TENM4 HK2 VANGL1 CDON RPL10A EEF1A1 MTCL1 RPS13 PTCH2 ADGRV1 MEIS2 RPL23 RPS15A EEF1G PAX7 STOX2 PEG10 RACK1 ACTG1 ZBTB16 SCG5 CYCS ZIC5 HMGB1 TRIM35 RPN1 DHCR24 TPT1 SMN1 PTH1R DSTN LYAR NUCLEOLIN SERBP1 RPL12 NKX6-2 RBBP7 PRDX6 RPL38 EEF2 RAB34 NET1 NTNG1 TALDO1 RPS9 RPL26 SMS RPS19 HSPD1 RPS7 HSD11B2 RPL6 PDAP1 NRIP1 PRDX1 PTMA ATP5MK RPS29 RPLP1
Column: media-12.xlsx-FB-MB-HB-Gene

Genes (58): MSI2 SKIDA1 STMN2 PHLDA1 IRS4 SALL2 TENM3 AUTS2 CACHD1 CENPF ZFAND5 RND3 FOXB1 MID1IP1 TPBG ZRANB2 SLIT2 ZC3H6 PDHA1 CNTNAP2 TMEM38B SRPK1 TAL2 BCOR MTSS1 OTX2 MAP1B CTH DDX1 DDX3Y TMEM132C FOXD1 IGFBP5 GRB10 TNKS2 IGDCC3 LIX1 HESX1 CDK6 RAMP2 SP8 DMRT3 BATF3 BCL2 KDM5D SCUBE1 ZFYVE21 WDR45B MAT2A DZIP3 MEX3A DDX18 HINT2 SLC25A5 PKDCC EIF4G2 SPON1 PRR5
Column: media-12.xlsx-FB-MB-Gene

Genes (105): EIF1B DEK IGFBPL1 INSIG1 IDI1 HSP90B1 POU3F1 UBE2K TARDBP TMEM108 ANO1 RPS8 ELOVL6 HMGCR CCNI MDK SREBF2 HMGCS1 PFN1 OLIG2 HCK DBX1 DNAJA1 TECR JPH4 CFDP1 KNOP1 PAX6 SOX12 NKX2-4 RTN1 PIM2 CALR CKB SEC61G HS3ST3B1 CETN2 CD24 NKX2-2 FAM181B IGFBP2 NHERF1 SLC16A3 EPHA7 RPL5 DCLK1 CBLN1 EFNB2 RARS1 RPRM LMX1A MAST4 TFAP2C MANF FDPS RPLP0 PPP1R14B SCD5 DYNLL1 POLR2D EEF2K COX7C KPNA3 RPS12 CYP51A1 ARHGAP33 SEMA3A NRG1 HMGN2 FASN HES1 RPS11 SCUBE2 CCNE1 SLC25A4 EPHA4 GAPDH RPL29 RPL27 RPL9 OAZ1 PDIA6 CNTFR RPL30 RPS24 THBS1 DLL1 RCN1 RPL11 DHCR7 HSPA5 USP2 FREM1 ITGA6 TIMP4 MT-ND3 RPS28 PRP4K RPL35A H2AZ1 CITED2 SNRPN PLAGL1 BOK LPAR4
Column: media-12.xlsx-FB-HB-Gene

Genes (88): FGFR2 TRAPPC6A RFX4 KHDRBS3 ZNF318 CCDC177 HES3 DNAJC21 UTP11 RPL14 PSMA3 FKBP1A ODC1 PEG3 DKC1 HSPE1 IRX5 HNRNPDL TXN2 ARMCX2 U2AF1 MYCL NR2F1 RSL1D1 CDV3 IL17RD TEAD1 TMEM14C GART TOMM5 IGF2BP3 CNBP EXOSC3 SLC1A3 MYLK HNRNPAB ARID3A MAT2B IRX2 PCSK1N ZNF423 TOX3 PHLDA2 TRA2B DCTPP1 DTYMK ANP32B RDH10 VCAN PSMB5 NAA10 GLUL DLC1 TOMM40 LRATD2 TOMM7 EIF4EBP1 RBM28 MAGED1 GNL3 ZSWIM6 SET ZNF106 DPH3 PA2G4 NADK2 ATOX1 NOP10 KCNA1 SNRPA1 TUBB VIM OLA1 KIF1B IFRD1 HELLS ATP5MC1 SUMO2 METAP2 ZIC1 TSEN15 CACYBP HMGN1 NOP58 POLR2L RAN BOC ACSL4
Column: media-12.xlsx-MB-HB-Gene

Genes (159): SOX3 PIGP HIF1A ABTB2 NME2 ARL4C DACH1 FGF17 STARD4 IQGAP1 MECOM VSTM2B PCDH17 PGK1 COBL FDFT1 NTRK3 ZSCAN10 CIAPIN1 TXN APP BARHL2 HHIP ABR CENPE WBP11 GSE1 HDLBP EDN1 MID1 UBR3 WNT7B CCDC88A SELENOS OTULIN PDIA4 GRB14 RPA3 RBPMS2 GPC6 FBXO36 TMED9 SOX9 BMP4 CST3 PPP3CA MAF APOC1 ARX DOK5 SGPP2 UBL3 STX17 SEMA3E DMTN RBMS1 ACAT2 AMOT RAX NRP1 GSC NAV1 RAB11FIP2 TDRKH HSPA8 GNAS NKX2-1 EXT1 LDHA IER5 FEZF2 TMSB4X PMF1 FTH1 KCNE3 IQSEC1 APEX1 ZFYVE16 DMRTA2 RPS17 UBE2H HOPX ARNT2 SLC13A4 RAB11FIP4 PTBP1 EHBP1L1 SEMA6A TAC1 FOXP2 PDZRN3 FOXD4 PRTG UTP14C FKBP11 TPM2 EBF1 GOLM2 ATP2A2 YWHAH SIX6 CRELD2 NUP62 ALDH1A2 FAM204A PDIA3 GLDC OSBPL1A HSCB COL18A1 KRT18 BMF NSDHL DBX2 DNAJB11 MVD BAZ1A SECISBP2 DDX5 SNAPC5 FOXG1 ADAMTS9 RBM3 SPCS2 PRR36 WNT8B CBX1 NSG2 CDH1 HADH LHX2 CHN2 ADGRL2 HNRNPM PABPC1 AACS LSS PDP2 LDLR EMX2 TGIF1 HNRNPK EZH1 ESPN ZFAND1 NIP7 TOP1 MAOB HDAC6 MRPS34 TMEM47 BABAM2 OTX1 TLNRD1 SQLE SLC27A2 GPC3 SHISA2 PMVK
Column: media-12.xlsx-FB-Gene

Paper: PMC11370589 (part 2 of 3)
